Paper: PMC7190689
Source: Rummagene, which extracts columns of genes from supplementary tables. Genes are given as human symbols even where the study used another organism, and not in the table's order.

Column: 11250_2019_Article_2063.nxml--Gene
Caption: tested SNPs were in accordance with Hardy-Weinberg equilibrium (HWE) in both groups (p > 0.0**1**)  The basic characters of 32 SNPs located in 7 genesGHGHRNPYLEPTINH-FABPMSTNCAST
Genes (5): CAST, FABP3, GHR, MSTN, NPY
